Paper: PMC4477441
Source: Rummagene, which extracts columns of genes from supplementary tables. Genes are given as human symbols even where the study used another organism, and not in the table's order.

Column: elife06602s004.xlsx-B_The_CILIOGENESIS_dataset-Gene_symbol_and_synonym
Caption: we call the CILIOGENESIS database (Ciliary List of Candidate Genes using an siRNA Strategy, **Supplementary file 3A,B**)  The CILIOGENESIS data set. (A) Whole genome table listing the rank of predicted ciliary genes and non-ciliary genes. (B) The CILIOGENESIS data set containing the genes predicted by the classifier to be ciliary. (A–B) Genes predicted by the classifier to be ciliary are color coded. Green rows represents the genes with an FDR <0.01, yellow with FDR <0.1, orange with FDR <0.2, and the remainder (until FDR <0.267) is colored in dark orange. (C) Enrichment analysis by performing enrichment analysis with DAVID on the CILIOGENESIS database (excluding SCGCv1 genes). (D) Enrichment analysis with MsigDB (v4.0, gene sets from GO, KEGG and Reactome) on the CILIOGENESIS database (excluding SCGCv1 genes). (E) Enrichment analysis by performing enrichment analysis with MsigDB on the genes with FDR <0.01 within the CILIOGENESIS database (excluding SCGCv1 genes). (F) Enrichment analysis of hypergeometric gene set on MsigDB onto the true positive genes (SCGCv1 genes ranked within the CILIOGENESIS data set genes). (G) Gene set enrichment on MsigDB onto false negative genes (SCGCv1 genes ranked outside the CILIOGENESIS data set genes).DOI: http://dx.doi.org/10.7554/eLife.06602.017
Genes (844): AGBL2, CDKAL1, ZNF566, NRN1L, METTL4, ZNF451, EFCAB7, GIT2, ZNF346, ZNF528, TNKS, ZNF16, WDR48, ZNF91, ZNF623, PGBD1, DYNC2LI1, IFT172, PCDHB14, RSRC1, ABI2, PNMA3, RAB3IP, TEKT4, DBF4, QTGAL, ZNF136, WDCP, PIERCE1, DBF4B, ZNF675, ATP9B, RPP30, ZNF721, C9orf40, STAM2, ZNF470, PLEKHA8, ZNF225, KBTBD6, ZNF248, ZNF134, CEP72, ZNF775, ZNF404, VPS50, CCDC127, SPATA6, ZNF821, TMEM17, ATR, THAP2, MARK1, ZDHHC23, WDR7, TEKT1, CCDC74A, NRF1, SNIP1, RPS6KC1, C1orf52, ZZZ3, CASP8AP2, SHQ1, DRC9, TCTN1, CCDC33, RAB11FIP2, KLHDC9, RNF138, ZNF782, ZWILCH, LRRC34, ZNF780A, SUPT3H, SLC4A8, CCDC191, ZNF35, DRC12, DGKE, ZNF264, ZNF319, ZNF222, RBM18, ZNF599, CTPS2, ZNF616, ARMC9, COG6, NECTIN3, ANKRD27, CCDC142, ZNF563, IMMP1L, TDRD7, TNRC6C, NPHP4, ARL3, ZNF383, ZNF329, SASS6, NEK5, DPY19L3, AKAP14, TCP11L1, GLB1L2, NAP1L3, ZNF485, ZNF510, LZTFL1, ZNF517, MORN3, TSGA10, SMYD4, SPIN3, TMEM190, INTS4, GNB5, SLC25A14, CDC14A, THAP9, ACTR3B, ZFP28, CCDC126, ZBTB10, ASTE1, MYNN, FIRRM, ZNF540, S100PBP, RAB36, SPATA4, LRRC49, RFT1, PPAT, ZNF138, ZNF846, WDR31, CCDC34, RTTN, ZNF611, HYLS1, MBLAC2, WDR93, ZNF391, ZNF497, HELQ, KATNAL2, PGBD2, SPMIP6, TRIM52, RAD52, LIN9, COQ7, PIGX, ZNF169, FERRY3, ZNF827, CCDC24, CFAP77, KNTC1, ATF7IP2, LRRC46, SLFNL1, IFT70A, LRRIQ1, CEP192, TBC1D19, AIRIM, REM2, METTL14, ZSWIM9, ZNF570, SYNJ1, TTC21A, ZNF180, ZNF576, CARNMT1, DZIP1L, RALGPS1, ZNF551, CCDC121, TTC23, ZNF92, ZNF155, MTNAP1, CATSPERE, THAP10, ARID2, FTO, ZBTB41, PCDHB5, C6orf118, ELMOD2, CREB1, PAQR3, TRNT1, DHX57, LRRC43, TBCCD1, CLOCK, CCDC138, LIAT1, MTRFR, ZNF214, CFAP300, TDP1, CDK8, JHY, ANKMY1, EID3, DUSP18, PCDHB2, ZNF345, C1QTNF3, RABGAP1L, HSD11B1L, TTC32, KIF27, SFI1, CCDC77, GNPDA2, UBAP2, CDADC1, ZNF26, MINDY2, LRRCC1, TEKT3, GTPBP8, SPACA9, MGA, EMSY, NRG4, FLACC1, DNAI4, ZNF343, CCDC13, TTC33, ZDHHC11, ZNF462, DNAJB13, TTC16, ZNF461, SPAG1, BORCS5, ST7L, LRCH2, BBS7, DRC2, ANKS3, RGS22, C1orf50, C12orf76, ZNF433, KATNIP, ZNF181, ZNF239, RNF2, CFAP263, SLC7A6OS, GAPVD1, SLC37A3, EFCAB6, ZNF100, WDR54, IFTAP, NUP58, SAMTOR, SPEF2, SAAL1, CFAP221, CCDC112, ALMS1, SUV39H2, DNAAF11, LYSMD2, KIN, ZNF621, BRWD3, ZNF746, KLHL22, WDR76, ERO1B, SPRED1, NAPEPLD, DNAAF8, DNAI7, CENPO, IFT38, LRP2BP, CCDC89, RBM41, PSD, MAPDA, RSBN1, DLEC1, MAP6, ZNF324, NBPF3, BTBD8, KLHL15, DNAJC18, NEK11, ZNF585A, DUSP28, C19orf44, DTWD1, FANK1, ZNF200, ZNF420, ZDHHC2, MTHFSD, ANKRD13B, CHCHD6, DRC10, SSX2IP, LRRC8B, CNPY4, AMN1, MATCAP2, ZNF132, ZBTB11, CCDC57, CRMP1, CEP63, ANKRD42, CWF19L1, ATXN7L2, MISO1, EID2B, MYCBPAP, ZNF609, TTC12, STK33, C9orf85, AP3M2, CNIH2, COIL, CSTF3, AKAP11, CFAP157, IFT54, TTC29, ZNF232, ZNF529, KIAA1586, ZNF793, ARL9, C20orf96, ODAD1, LYG1, HSPBAP1, NPM2, DORIP1, CCDC136, POMT1, ZNF613, DOC2A, CC2D2A, CCDC18, ULK4, POT1, DYDC2, MDH1B, ODF2L, TUBGCP4, DZIP1, TSNAXIP1, NPAT, AFG2A, DNAAF4, PACRG, DMXL2, TRIM45, ZNF549, JRKL, EXOSC3, ZNF689, CFAP95, ZNF543, DEPDC5, RPGRIP1L, LRGUK, CEP290, RBAK, ZCCHC8, LNP1, ROPN1L, BBX, ZNF610, MLF1, PPHLN1, LTO1, PRDM10, MTBP, PIWIL4, ZNF474, CFAP65, GSTCD, LSM11, ZFP41, THNSL1, GGPS1, FBF1, NSUN3, DYNLT2B, C4orf46, SPAG17, MORN1, NME7, IL17RD, MAPK15, FER, ZBTB9, BICD1, LSM8, ZNF653, ZNF226, ZNF565, CDKL3, ZNF785, TUT4, DPY19L4, HMBOX1, POFUT3, ODAD2, SFT2D3, AP4S1, SPATA18, SERAC1, AASDH, KLHL3, PKNOX1, FIGNL1, NKAP, AMOT, BANP, TBPL1, ZFP2, KLHL7, RIBC1, TBC1D5, TTC8, TMEM81, C21orf58, WDR27, GTF2IRD2, CEP15, SPATA17, ANKRD16, WDR83, C2orf42, ZNF507, BRSK1, CFAP418, ZNF577, IFT56, CPLANE1, MNS1, NOL9, ZNF473, TDRD3, ZBTB37, TAF1A, BBS9, TDRKH, SPACDR, ZNF518B, C18orf54, AHI1, CCDC134, CIMIP6, PAPOLG, LATS1, CEP70, OTUD6B, PBX4, TENT4B, RABL2B, MAP3K13, ZNF142, KCTD13, ZNF354B, CDC40, PDE1A, KLHL27, KLHDC1, TTC5, TMEM201, TTC9C, OSBPL10, RNGTT, RPP38, KIF9, NUP62CL, TRIP13, IQCC, NVL, CEP43, MBD5, ACBD6, POLG2, ZNF354C, DRC5, WDR35, INCA1, PROCA1, ZNF668, SAXO6, NAF1, ZFP30, ARMC2, KLHL11, YPEL1, KIAA0753, ANKAR, JMY, MPHOSPH9, GLIPR1L2, AFG1L, ZNF669, PIAS2, BBS5, CFAP161, TLK2, ZNF596, BRD10, GLCCI1, ENOX1, ZDHHC14, PIH1D2, LZTS1, PHF14, GABPB2, SPMIP4, MYO9A, TTC14, NEK1, BLTP3B, PLEKHA3, TRO, KRABD5, WDR53, DNAH1, PRPF40B, ZCWPW1, ZNF350, MAP9, DOCK7, PPIL6, SANBR, MC1R, GLB1L, MCPH1, HSPA1L, ZNF618, MTO1, DNAI2, NEDD1, ZNF844, CFAP100, SPAG5, DNAI1, VPS53, ZNF526, SRGAP1, IQCN, ENDOV, BCAS3, CCNA1, TAS2R5, DCP2, ZNF597, TMEM231, ZMYND12, C16orf46, ZNF335, BET1, EVI5, RBM15, FAM133B, TUB, MTA3, DCUN1D1, ZMAT1, TCFL5, CCDC90B, RSBN1L, ZNF614, AGBL5, CCDC91, TP53BP1, THAP6, DRC8, HEXIM2, RFWD3, HELZ, ZNF764, ZNF236, C6orf163, CLXN, STAG3, CTDSPL2, ZNF567, NMNAT3, SPOPL, SPA17, AJM1, RBMX2, ACTR6, DMXL1, ZNF790, RFX3, CLBA1, C1orf87, ZMYM1, METTL6, IQCE, DIPK2A, XPNPEP3, CETN3, MON2, CPEB3, DCST2, ZNF544, WDR44, ZNF202, SCLT1, NAP1L5, SPAG8, LRRC56, ASXL2, ZNF671, QSER1, ZNF615, USF3, POLR3A, SNAPC1, ODAD4, ZNF14, RWDD3, ZNF260, ZNF407, CRYZL1, BBS4, OTUD3, ZNF148, STRADA, CEP164, CNTN4, DIABLO, ZNF514, RFXAP, DNALI1, NUP155, MYEF2, ARHGAP19, ZNF654, KIAA0586, PSD3, CABCOCO1, RGL4, ZNF446, C19orf18, ZBTB3, TNRC6B, CFAP251, PLEKHA5, HIC2, ZMYND10, ZNF230, MRPL42, SNX13, NLK, ZNF568, ZNF174, ZNF649, WDR19, ZBBX, PELI3, LNPK, ANKDD1A, CIMIP1, ZNF334, LIN54, TRAIP, DOCK3, DRC3, FAM81B, ODAD3, CCDC81, ANKRD6, TMEM218, KIFAP3, EXTL2, ZNF662, GDPD1, IQCK, CCDC110, DYRK3, ZNF432, LRFN3, KPNA5, THAP5, HEATR6, ZNF471, PALB2, TEX10, CHD6, C5orf34, TEX9, ARMC3, SIRT4, MAMSTR, MOSPD1, E2F5, FRS3, MAN1A2, DACT1, CDKL2, NSUN4, FRS2, CCDC146, ZFP1, PPM1J, LRRC23, DYRK4, ZNF569, SLC38A6, RNF8, CA5B, GCC2, PEG3, EPC2, GET1, ZFP14, GPR135, LRRC27, APH1B, PENK, SPATS2, CASD1, THADA, ADAT1, ACTR5, ASTN2, ZNF415, DNAI3, ZNF398, L3MBTL3, RIC3, ZNF582, ZNF644, CAPSL, EIF5A2, MRNIP, ZCCHC7, IQUB, VAMP4, SPAG6, SFMBT1, DCP1B, ZNF184, ZFYVE16, QRICH2, SERGEF, NUDT13, ZNF502, KIF3A, NAPB, ZNF300, CCT6B, B9D2, PCYOX1L, ZNF84, SPAG16, STXBP4, COG8, ANGEL2, ZNF175, PCNX2, SUFU, ZNF227, INTS9, ANKRD50, CFAP96, UBE2W, ZNF18, PFDN4, PHOSPHO2, DNAH10, DENND5B, TMEM107, SLC35E2B, CSNK1G1, PUS7L, B9D1, ASB7, TMEM39B, ZNF382, PSMC3IP, POLR3F, SLC2A11, ANKRD45, VCPIP1, ZNF439, RHOXF1, HYAL3, ZNF484, SLC45A4, RUFY2, BRAF, AK7, ZNF140, BTBD9, ZNF213, ARMH4, SGO2, C10orf88, KATNAL1, FAM76A, TMEM18, TEKTIP1, ZNF585B, STK32C, C2orf69, LRRC28, TRUB1, SLC39A10, CPEB1, NME5, SEC61A2, MTX3, ZNF318, ZNF37A, NUP35, CSPP1, WASF1, RIC8B, BAIAP3, WDR20, C2CD3, THOC1, ABCB9

Column: elife06602s004.xlsx-B_The_CILIOGENESIS_dataset-Symbol
Genes (786): DYRK4, ACTR3B, NLK, ZNF236, NOL9, LRFN3, ZNF675, CFAP70, RTTN, ZFP82, ZNF540, UBXN10, PHOSPHO2, ASXL2, NRF1, HIC2, BBS4, CWF19L1, CNIH2, TECPR2, ZSWIM3, PMS2, ERCC8, SLC38A6, ZNF623, SMN1, CEP192, ZSCAN31, SPATA7, GGPS1, BBS5, SFMBT1, BEND5, SSX2IP, IFT57, KLHL7, FRS2, SPAG6, WDR83, INVS, CIB2, LRRC27, TRUB1, TMEM201, ZNF433, ZNF92, ZNF510, MCM9, PEG3, EIF5A2, DNALI1, DYRK3, DACT1, PNMA3, AFG2A, ZNF354A, RND2, ACBD6, IL17RD, HMGXB4, TTC21A, TRMT5, ZNF225, RBMX2, PARP11, MAP2K5, SAMD15, MAP6, ZNF473, METTL4, ZNF484, ZNF248, E2F5, ZNF334, ZNF461, TAB3, FLACC1, STRADA, DNAJB13, MOSPD1, ZNF14, TTLL1, ICE2, SAXO6, CLOCK, WDR20, EID3, ZZZ3, CENPC, ZNF200, ZNF175, HLTF, MYEF2, RFWD3, NCAPG2, ZMYM6, KATNAL1, SCAPER, CRMP1, FKTN, EIF4E, KNTC1, SLC30A4, DZIP1, WASF1, IFT172, DNAJC27, ZNF502, ZNF182, ZNF174, RUFY2, CSNK1G1, CDADC1, ACTR6, BORCS5, ZKSCAN5, CWC27, DNAI3, VAMP4, ZNF585A, ZBTB26, NPHP4, RNF8, ZNF136, MAPK15, CFAP45, ZNF232, CSTF3, RNF138, ZNF432, NEDD1, GNB5, MTMR9, TMEM18, GPATCH1, ZNF184, ANKRD16, ZDHHC2, RHOXF1, PGBD1, YPEL1, ZNF280C, FAM216A, CEP70, COG6, DOP1A, INTS2, RWDD2A, ANKRD6, CDK20, ZNF614, PLEKHA8, RPP30, TRIP13, ZNF439, RSPH4A, ZNF37A, CREB1, COG5, POLR3F, ZNF132, ASTN2, RHBDL1, ZNF616, CCDC34, ZNF611, BET1, ADAMTS13, MED7, THNSL1, TDP1, CLEC16A, PCNX2, ANKEF1, ZFYVE16, BRD10, SLF1, SYNJ1, RFT1, ICA1L, RAD51D, CCT6B, DNAH6, LIN9, CDC40, SUPT3H, DCP1B, SPAG5, CDKAL1, MAP3K13, RPL39L, JMY, ABCB9, ST7L, FOCAD, TDRD3, BBS7, TRIM52, LZTFL1, AHI1, AP4S1, NEK5, CAPSL, ZNF621, L3MBTL3, PKNOX1, TNKS, ZNF214, ZNF599, DOCK7, CCNA1, ABI2, KLHL28, HYAL3, THAP6, TAF4B, GRK4, ZCCHC8, SPRED1, UBAP2, ORC5, GCC2, ARHGAP19, HSPA1L, SUV39H2, ZNF16, LSM8, AASDH, PAPOLG, CCDC88A, LTO1, IFT81, NEK4, PBX4, ZDHHC1, LY6G5C, MTPAP, MARCHF10, ZNF300, NKAP, ZNF568, THOC1, IFT122, JRKL, ZNF514, MRPL42, ZNF169, TTC14, FAM149B1, LNPK, CHM, ALX3, ANKRD50, CNNM2, ZNF254, STK33, NUP58, DCUN1D1, DHX57, ZSCAN9, BRAF, LINS1, L3MBTL1, ZNF404, NMNAT3, MNS1, GET1, TDRKH, ZMYND10, TTLL5, RPP38, NR2C2, DHFR2, TMEM17, KLHL3, CENPW, KIF27, NAPB, CASP8AP2, NECTIN3, BCAS3, ZNF567, KLHL15, ZSCAN32, MC1R, SNX13, FTO, PIWIL4, BRWD3, ZNF485, FIGNL1, TAS2R5, KLHL22, ZNF335, CNGA4, ZNF318, ZCCHC7, GDAP1, ARMC2, NAPEPLD, ZNF180, ZMYM1, ZNF566, ZDHHC23, POLG2, KIAA1586, ZNF227, BAIAP3, EVI5, CDKL3, SLC35G2, CDK8, PLEKHA3, KLHDC1, LZTS1, MED17, ZNF451, DYNLRB2, ZSCAN5A, ZNF346, STAG3, EXOC6, ZNF618, FAM117B, BDP1, MAN1A2, CEP15, FOXJ1, LRRC34, WDR7, TTC8, GPALPP1, AMOT, ZBTB25, SGO2, HINFP, BCORL1, RIC3, ZNF543, RABL2B, ZNF142, CEP43, ATR, ZNF517, RO60, TUB, PARD3B, DOCK3, CTDSPL2, TTBK2, SPATA6, HELZ, UNKL, ZNF202, DRC7, AKAP11, PHC1, ZNF563, ZNF497, PPM1J, KIF9, HSPBAP1, RFXAP, NSL1, NPHP1, TEKT3, ZC3H6, RALGAPA1, MRE11, POFUT2, ZNF518A, RBM18, IFT140, IQCN, LRCH2, LRRC43, OTUD6B, FRS3, SFI1, KIAA0586, FANK1, MCM8, TMEM237, SMYD4, PROCA1, ZNF213, SYNE1, ZNF582, DNAI7, ZNF528, PDS5B, PSMC3IP, CARF, TTC16, MGA, ZNF576, PGBD2, C1QTNF3, UNG, DENND1A, NPM2, POFUT3, AKAP14, ZDHHC11, PHF14, GNPDA2, TEKT1, MPHOSPH9, TDRD7, ZNF569, ATXN3, KIFAP3, ZNF84, CEP162, ZNF75D, ZNF239, IFT54, MATCAP2, ZNF415, KATNIP, CCDC18, APH1B, PDE1A, FANCM, ASB7, SLC37A3, DLEC1, PMS1, CD80, RAB36, ZNF398, STXBP4, COL11A2, CEP250, POLI, NPAT, EXOSC3, WDR44, ZNF610, FARS2, ZFHX2, TOGARAM1, CEP97, MAPK8, ALMS1, DRC11, ATL1, TEX9, ZNF596, SPATS2, ZNF134, CA5B, THADA, ZNF18, SPAG17, KIN, TTC12, PPIL6, THAP9, ZNF606, BICD1, ZNF462, ZNF529, AP4B1, ZNF546, RSF1, ZNF551, KBTBD6, AK7, PSD, BANP, ZNF708, ORC2, DTWD1, HSD11B1L, TCFL5, NME5, ZCCHC2, POMT1, VPS13B, RAB3IP, TTC29, LRRC8B, ZC3H8, TEX10, ATF7IP2, CAPRIN2, DNAH10, PAQR3, ZNF383, NAP1L5, ADAT1, ZNF544, ZNF140, GIT2, LRRC28, SLC25A14, ASTE1, FBF1, ZNF197, PCDHB5, ZNF577, MLF1, PIAS2, KATNAL2, ATP6V1E2, CCDC183, ZC4H2, INTU, TP53BP1, NME7, ZBTB11, ZNF35, TAF1A, USF3, SPIN3, SOX12, ZKSCAN3, MARK1, EPC2, TTC5, PPHLN1, GTF2IRD2, GTF2H5, WDR31, MYCBPAP, SNIP1, RSPH3, ATXN7, AP3M2, THAP5, TEKTIP1, NUP155, RNF2, ZBTB9, IFT22, LATS1, ZNF354B, TBC1D5, PIGP, BBX, MDH1B, FER, ZNF319, ARID2, SEC22A, EFHC1, CETN3, ZNF711, DUSP18, RALGPS1, ZNF100, PHTF1, ARID4B, DRC4, VCPIP1, SPATA4, WDR35, FLVCR1, ZNF507, MSH2, ZNF135, CCDC191, DYNC2LI1, NRG4, DCAF4, SEC61A2, SNTB2, IKZF4, CCDC90B, ZNF585B, TAMM41, RGR, MTO1, ZNF350, CNTN4, LSM11, TERF2, RNGTT, DDHD1, TENT4B, COG8, TRNT1, B9D1, KCTD13, PRPF40B, RRP8, ZBTB10, SANBR, MTBP, ZCWPW1, GPR135, ZMYM4, FAM13C, ZBTB49, BCAR1, ZNF253, DNAAF4, MTNAP1, CEP83, ZNF44, KLHL27, AVL9, IFT74, RBM15, PAXIP1, NUDT13, NVL, CNOT4, SPAST, DEPDC5, DNAH1, TSGA10, MTCL2, ZNF91, ZNF264, ZNF613, STAM2, ZNF549, CHCHD6, SPAG1, SERAC1, RSPH14, SUFU, SERGEF, CFAP263, DMXL1, STK32C, ZNF382, HELQ, NEK1, RFX3, PACRG, SIRT4, ZWILCH, ZNF397, SPAG16, SPAG8, ODAD2, ZNF354C, CABLES2, ZP3, ZNF26, ZNF43, CEP72, ZC2HC1A, TRIM45, CRYZL1, PPAT, CEP44, TBC1D19, CEP41, DNAI2, KLHL11, COIL, KIAA0753, ZNF570, GLCCI1, TBP, RWDD3, LRRC51, STRBP, TUT4, ATP9B, DYNC2H1, SDHAF3, TMEM190, CEP126, GLB1L, ZNF609, TLK2, ZNF138, AFG1L, DRC2, NAP1L3, PFDN4, ULK4, ZNF565, DNAAF11, ZNF615, MSANTD4, CPEB3, GLMN, BTBD8, GTPBP8, CDC14A, EPG5, INCA1, RSPH1, ARL3, ZFP28, DCP2, OSBPL10, NEK11, ERCC6, CDKL2, HAUS6, GAPDHS, RPS6KC1, ZNF471, ZNF133, NRN1L, ZNF148, TMED8, IFT88, ERO1B, GPATCH2, SLC2A11, ZNF155, DNAI1, MEX3C, KIF3A, MTA3, ZNF407, DGKE, WDR19, ANKRD27, ZDHHC14, ZMYND12, PRDM10, PENK, ZBTB41, ATG12, DOC2A, LRRIQ1, SPA17, EXTL2, ZNF324, ZNF597, RIF1, COQ7, SLC35E2B, G2E3, CPEB1, THAP10, NDUFAF7, SRGAP1, POT1, ACTR5, ZKSCAN4, ARL6, SLC39A10, UBE2W, ZFP64, ZFAND4, ZNF250, ZNF222, SNAPC1, TBPL1, TTC33, ARMC3, THAP1, ZBTB3, ZNF226, POLR3A, PCDHB14, ZSCAN21, ANKRD26, MBD5, ANKMY1, ZNF181, MYNN, CHD6, RAD52, ZNF445, TSNAXIP1, TRIM24, ZNF345, TRO, ORC4, ZFP1, PCDHB2, SLC4A8, R3HDM1, CFAP74, ALS2, DIABLO, BTBD9, SEMA4F, ZNF230, KPNA5, MYO9A, CTPS2, ARL9, RBAK, ZNF526

Column: elife06602s004.xlsx-B_The_CILIOGENESIS_dataset-Ensemble_ID
Genes (1288): ZNF711, GDPD1, MED17, ARMC3, CFAP96, NAA16, PHLPP2, EEF1AKMT3, DOC2A, ARID2, CC2D2A, HSPBAP1, RFX7, GCC2, ZNF585B, CEP131, SIMC1, PRDM10, TBC1D19, CNTN4, FAM76A, WDR44, MTRFR, ERCC6, CCDC34, TRIM66, RMI1, ZP3, RAD51D, GEMIN8, SETD4, ZNF544, PLEKHA5, ZNF16, DNAJC18, FAM184A, VCPIP1, ARMC2, DENND5B, TEX10, THAP6, CFAP251, HMGXB4, DZANK1, ODF2L, ZNF662, MFSD8, MON2, SAXO6, RSPH4A, XPNPEP3, ZFP64, AMOT, ZNF335, OSCP1, PSMC3IP, NR2C2, PHF14, ERO1B, FAM161B, MINDY2, PUS7L, TTC8, ZNF576, LYST, MAMSTR, ZNF184, ADAT1, ZNF222, ZNF213, HIC2, TNKS, ZNF132, THAP5, SUFU, ZNF793, ZC2HC1A, MDH1B, ZNF613, CEP57L1, DNAAF8, ORC2, ZNF775, CCDC170, C21orf91, WDR20, NDUFAF5, ARPIN, BBS5, TMEM201, POLG2, ZFP69, BRAF, DCST2, CFAP91, CAMKMT, LZTFL1, CCDC18, TBCCD1, IFT25, DPY19L4, CIMIP1, CCDC138, BCORL1, MAP3K13, TMEM190, C19orf18, ZNF407, CEP120, ZNF782, WDR93, ZNF214, NAF1, TBPL1, TUB, KLHDC9, IKZF4, ASB7, MORN1, ZFHX2, AK7, LINS1, WDR83, AHI1, NEK1, NPHP1, IFT56, ZNF14, TTBK2, MCM9, LMBR1, GPALPP1, CPLANE1, CEP72, CFAP100, ZDHHC11, TDRKH, HNRNPLL, WDR54, DYNC2LI1, GPATCH2L, ZFP41, ORC5, KPNA5, CPLANE2, ODAD4, FAM149B1, CENPW, ATG12, CFAP157, SYNJ1, CEP192, DRC1, LLPH, DYNLT2B, ZNF280C, DIPK2A, STXBP4, CEP97, AJM1, FAM216A, TRO, DUSP18, MORN5, BTBD9, ZNF420, KLHL7, METTL6, RBM48, LCA5L, DRC7, MTMR9, ZC2HC1C, DNAJC27, ZNF91, CEP152, CDC14A, RIC8B, ZNF174, IFT172, CARF, TTLL5, ZNF329, CCDC110, DIABLO, PIAS2, AKAP14, ZNF232, KIAA0753, CAPRIN2, BBS12, MARCHF10, SYNE1, RSRC1, DOCK3, MAPK15, ZMAT1, PGBD2, DCP2, EFCAB6, NAPEPLD, RPS6KC1, SNX13, CFAP77, PMS2, DDHD1, GPATCH1, ANKRD45, CCDC112, ALS2, LRRC46, CEP43, NUDT13, ZNF518B, TDP1, STPG1, CENPQ, ICA1L, ZNF653, ZBBX, IFT46, HEATR6, DNAAF4, BBOF1, NDUFAF7, CCDC57, CNPY4, RPP30, PAXIP1, PPIP5K1, ZNF597, DCAF10, PELI3, ERI1, CPEB3, KNTC1, NUP35, INVS, EIF4E, EMSY, THAP9, MROH7, RSBN1, ZNF596, C9orf85, ASXL2, RABL2B, BICD1, DRC5, ZNF668, SPRTN, JMY, TOGARAM1, CATIP, COG6, ZNF568, TBP, ZBTB25, ZNF518A, FER, MBLAC2, SEC22A, ZNF616, DHFR2, ASTN2, AK8, IL17RD, ZSWIM9, ZNF250, CFAP418, ZNF577, PPAT, ZNF473, PARP11, JHY, CNNM2, ZDHHC2, SFR1, SLC30A4, ZNF84, EFCAB12, ARMC9, ANKMY1, FERRY3, IFT81, ULK4, CIMAP3, ZNF526, CCDC184, CEP15, DYNLRB2, ZNF669, MTPAP, NCAPG2, SPAG17, ZNF225, SPAG6, SLC39A10, ROPN1L, MATCAP2, CWC27, PEG3, TMEM260, IFT122, MEMO1, IFT54, PIGX, KANSL1L, ABHD13, SDHAF3, TUBGCP4, DNAI2, SPRED1, SLC25A14, PNMA3, GLCCI1, DMXL2, WDR90, SPACA9, LTO1, ZNF182, HELZ, ZNF671, ERICH3, CAPSL, LIN9, RAB36, HSPA1L, DLEC1, SNIP1, MRE11, ZCCHC7, SNAP47, SAXO4, ZDHHC23, HINFP, CCDC33, ARID4B, POFUT2, CCDC126, L3MBTL3, PIH1D2, EPG5, NRF1, GAPVD1, CEP112, TMEM170A, EXTL2, DNAH10, PPIL6, STAG3, ANKRD26, TRIM45, SPATA4, ZNF621, CFAP65, ANGEL2, IMMP1L, THAP2, CFAP95, LY6G5C, PCYOX1L, RSPH14, ZNF721, CDKL2, IFT74, LMF1, IFT140, CRYZL1, SUPT3H, EID2B, CDKL3, DRC4, EXOC6, ZNF507, NAP1L3, LRIF1, CCDC186, PSD, ZNF529, REXO5, MTO1, LRRCC1, IQUB, CFAP221, DNAJB13, MGA, ZBTB10, C1QTNF3, CEP41, NSUN4, ZBED8, LRFN3, ZNF134, MPHOSPH9, CCDC77, TECPR2, TMEM81, SWT1, CFAP74, CCDC142, GET1, ZNF844, WDR53, NKAP, AZIN2, LZTS1, UBE2W, ANKS3, BBX, ANKRD16, CEP19, TCTN2, THAP1, NMNAT3, ZNF140, MAP3K19, PCDHB14, ACTR3B, BRD10, TAS2R5, CABLES2, LRRC8B, BEND5, LRP2BP, C19orf44, NME5, GLIPR1L2, HENMT1, PFDN4, ZNF497, RBAK, DNAAF11, FANK1, LRRC49, SERGEF, ZNF254, ALMS1, LRRC43, SOX12, ZNF543, DPY19L3, THNSL1, BORA, MAP6, FLVCR1, ANKRD50, MTA3, ZSCAN5A, NME7, HYLS1, TEKT3, METTL25, ASTE1, NAA30, ANKDD1A, DNAH6, AFG2A, WDR48, TMEM17, CNOT4, TP53BP1, RSPH9, MBD5, PCDHB5, ZNF551, SPATA6L, SREK1IP1, AK9, FRS2, PACRGL, ZZZ3, C6orf118, ZNF260, ZNF563, BCAS3, LRRC34, ZBTB41, PRMT9, PARD3B, ZNF136, ZNF510, MKS1, CFAP36, ZSCAN31, TRIM24, AMN1, KIF27, RGS22, CEP290, KLHL11, ANKRD6, FBF1, RFWD3, ZNF334, ARL3, IFT22, CCDC74A, ARL14EP, CTDSPL2, RASSF8, TRIP13, DNALI1, L3MBTL1, IQSEC2, CCDC134, POMT1, TTLL1, ZMYM4, EFHC1, DCP1B, ZNF419, CFAP69, TNRC6C, RAD52, PAQR3, CDK8, R3HDM1, DNAH1, TMEM231, SPEF2, TTC29, CLHC1, FRA10AC1, ZSCAN29, PCNX4, ARMH4, LNPK, ZWILCH, GAPDHS, MYCBPAP, WDR76, ZBTB11, RBMX2, EXOSC3, ZBED8L, ZNF644, ZNF615, E2F5, POLR3A, MARK1, NUP62CL, ZNF846, TEX9, NSUN3, CSTF3, OSBPL10, RNF8, CHM, TAF1A, ZNF148, ENOX1, DRC10, RIC3, MRPL42, ZNF133, ZNF253, SLC45A4, FLACC1, TTC16, SCAPER, ZNF226, ZNF502, FAM133B, NEK11, ANKEF1, SLC35G2, BET1, SANBR, SPAG8, ZUP1, ZNF546, C9orf40, COL11A2, TTC33, DBF4, EFCAB7, DYNC2H1, PPM1J, TTC23, DYDC2, ZNF354C, KIZ, ZSWIM3, ZNF618, MTBP, LNP1, ZBTB9, FAM227B, IFT52, CENPO, LYRM4, CFAP70, HELQ, CCDC136, KLHL22, ARB2A, SFMBT1, FOXJ1, ZC3H8, ZNF180, RWDD3, CEP63, ZNF471, SMYD4, TEX30, ZNF439, CCDC127, CA5B, RRP8, KIAA1586, DENND6B, TDRD7, ZNF181, INTS9, ORC4, C12orf76, DNAI4, CAMSAP2, NAP1L5, DRC11, IFT57, TBC1D5, LRRC27, ZNF785, PIWIL4, STAM2, AGBL5, COG8, ZNF611, DNAI7, RFTN2, EEF1AKMT2, TAMM41, POLR3F, ZCCHC2, CARNMT1, CFAP43, GRK4, KLHDC1, CHCHD6, MOK, WDR25, CFAP53, CLBA1, ZBTB3, PACRG, ZNF474, TRUB1, DAW1, WDR27, ZNF839, DUSP28, ZNF92, ZNF569, SAYSD1, SPAG16, SAMTOR, ANKRD13B, SSX2IP, SMIM8, ZNF264, ARHGAP19, CNTRL, SPATA6, LRRC56, AIRIM, ZNF485, ZMYND10, ZKSCAN4, SLC4A8, HAUS6, TTLL9, ZNF462, CCDC24, ENDOV, SFI1, CEP89, TTC21A, UBXN10, TRMT1L, CCDC181, SNTB2, ZNF585A, LRGUK, ANKAR, ATXN7, DRC9, FIRRM, SMN1, RABGAP1L, TYW3, KATNIP, ODAD3, DZIP1, RBM15, TLK2, HMBOX1, LSM11, CDC40, ZNF155, BRSK1, ANKRD27, SPEF1, IQCE, DEPDC5, TTC12, ZC4H2, DMXL1, RTTN, AP4S1, ZNF398, CHD6, TTC5, SLF2, ATF7IP2, GTPBP8, MROH8, ZNF649, BEND7, ZNF433, REM2, ATP6V1E2, ZNF549, CEP250, GLB1L2, CMC1, C6orf163, CPEB1, ZNF18, PKNOX1, PLEKHA8, PIBF1, THAP10, KIFAP3, METTL15, CSNK1G1, CDKAL1, PHC1, PENK, STRBP, ZNF202, RNGTT, SLF1, MC1R, ZSCAN9, LYRM7, GPATCH2, BORCS5, SPMIP6, FKTN, ABCB9, NOL9, DNAAF1, ZNF135, LRRIQ1, TMEM237, ZSCAN32, ZNF324, ZNF461, DACT1, MCM8, LATS1, DOCK7, ZNF451, ELMOD2, TMEM67, GABPB2, TRAIP, TEKT4, RSPH3, CWF19L1, INO80C, ACBD6, LRCH2, CFAP210, PIERCE1, PUS10, CCDC146, KLHL27, RIBC1, DTWD1, SCLT1, TNRC6B, GDAP1, ZNF780B, TTC14, CCDC91, NPM2, ZDHHC14, ZNF609, RBM18, CIB2, ZNF790, VCF2, ATXN7L2, FAM13C, DZIP1L, IFT70B, BAIAP3, TMEM39B, SHQ1, ZNF383, ZNF827, PXYLP1, B9D2, SPATC1L, PGBD1, CEP126, CEP135, CATSPERE, ZNF43, ARL9, RGL4, DRC3, AKAP11, MED7, KBTBD6, MNS1, CFAP263, SPMIP4, ZFP14, ZMYM1, YAE1, NUP155, ZFP2, RO60, ZNF248, APH1B, TUT4, LCA5, POFUT3, MAPDA, ZKSCAN5, SAAL1, ZFAND4, QSER1, DBF4B, NRDE2, DCAF16, ZSCAN18, MCPH1, TTLL11, SPATA18, ZNF470, ZNF821, COQ7, CDK20, ZNF354A, BDP1, SPATS2, ZNF236, DNAH2, AP4B1, TEKT1, KLHL28, CFAP45, WDR33, ZNF540, WDR31, KLHL15, JRKL, WDR7, DGKE, IQCN, DORIP1, SEMA4F, ZMYM6, ZNF764, DRC12, MAP2K5, MISO1, GCFC2, MTNAP1, RALGAPA1, ZNF432, SLC37A3, MYO9A, WASF1, STK33, SLC38A6, ATXN7L1, SAXO2, PCNX2, RBM43, TRMT11, ZNF227, WDCP, ZNF200, SPAST, DYRK3, ZKSCAN2, PLEKHA3, CCSAP, RWDD4, TAB3, TMEM18, TENT4B, HYAL3, NVL, PRELID3A, PROCA1, CFAP57, CCDC121, RHOXF1, SLFNL1, RNF2, CEP164, BRWD3, ZDHHC1, B9D1, PALB2, DOP1A, TSSK4, RAB11FIP2, NOL4L, TMED8, METTL22, CNGA4, ODAD1, SLC2A11, MAPK8, VAMP4, ERCC8, ATL1, PHTF1, ZFP30, FRS3, ABI2, TMEM107, ZNF623, SIRT4, AP3M2, ZNF37A, RNF138, PMS1, DNAAF3, TRMT13, MOSPD1, PSD3, ZNF169, NAPB, ZNF35, CCDC13, ZNF446, KIF9, DENND6A, ZBTB49, NPHP4, HSD11B1L, LARP1B, SPA17, KATNAL2, IFTAP, C5orf34, ZMYND12, SPATA17, SMIM7, C20orf96, IFT38, ZNF445, TSGA10, INCA1, ZNF230, RBM41, WDR35, KRABD5, NRN1L, DYRK4, C18orf54, ZNF599, MEX3C, RSPH1, ZNF582, ZNF675, SEC61A2, MORN4, SPOPL, GSTCD, NAIF1, INTS4, RPL39L, ZNF239, EFHC2, BBS4, QTGAL, SRGAP1, STK32C, OTUD6B, TRNT1, MYNN, ZKSCAN3, YPEL1, SGO2, HEXIM2, FAM161A, TBCEL, AVL9, TYW5, FAM81B, LSM8, ZNF142, ZNF689, ZNF197, SPICE1, CCNO, CCDC183, VPS50, ICE2, IFT80, LRRC71, KRABD4, FOCAD, RFT1, TDRP, SNAPC1, RSBN1L, TEKTIP1, CDHR4, THADA, PBX4, PRR14L, MORN3, TMEM218, MAN1A2, C1orf52, VPS13B, AASDH, ZNF528, CTPS2, ZFP82, ZNF391, CENPC, ZNF514, IFT70A, IQCC, RSF1, ZNF345, NUP58, PDE1A, CEP44, CABCOCO1, TCP11L1, TBC1D32, C2orf69, BLTP3B, ZC3H10, LYG1, ZNF570, MZT1, POLI, ZNF484, GORAB, MSANTD4, GTF2H5, C2orf42, GLB1L, ZNF138, VPS53, ATXN3, ZNF175, BRWD1, RIBC2, NLK, ZNF654, CEP76, CEP162, BANP, DIS3L2, EIF5A2, DNAL1, CRMP1, KLHL3, ZFYVE16, CSPP1, ZSCAN21, SPAG1, MTX3, NRG4, MTHFSD, TCTN1, FAM221A, FANCM, ADAMTS13, EDRF1, IFT88, STRADA, CNIH2, CFAP58, DNAJC24, QRICH2, EID3, MLF1, LIN54, GPR135, ZNF614, THOC1, TTC32, ZNF354B, EPC2, METTL4, SPATA33, UBAP2, CCDC102B, ZNF565, TRMT5, ZFP28, TSNAXIP1, PCDHB2, NEDD1, CASD1, MRNIP, C4orf46, C1orf87, PRIMPOL, CFAP300, RALGPS1, SPACDR, GNPDA2, BBS7, ZNF517, DCUN1D1, LIAT1, CEP83, ENKUR, C2CD3, ZNF300, DNAI3, ZFP1, NEK5, KIF3A, MYEF2, MTCL2, ARMC12, KIN, CDADC1, EVI5, KIAA0586, ZNF318, ZCWPW1, CCT6B, POT1, SUCO, SPAG5, ZNF346, ZNF26, ZNF746, TAF4B, TCEANC2, FAM217B, C21orf58, TCFL5, ZNF75D, MAP9, CREB1, G2E3, DRC8, SETD9, RFXAP, ZNF382, BBS9, CLEC16A, ZNF343, ALX3, ZNF566, CLOCK, RWDD2A, CASP8AP2, IQCK, RHBDL1, COIL, CCDC191, DNAI1, CDPF1, ACTR6, ZNF100, ARL13B, UNKL, PDS5B, LYSMD2, KATNAL1, ANKRD42, GTF2IRD2, FIGNL1, OTUD3, PIGP, RPAP2, NECTIN3, SPDL1, PPHLN1, GLMN, ZBTB26, C1orf50, ZNF319, METTL14, CCDC88A, RPP38, OARD1, CFAP44, HLTF, SLC7A6OS, AGBL2, RFX3, TTC9C, ZCCHC8, SASS6, NBPF3, ARL6, ZNF350, TRIM52, DNAAF2, KCTD13, NPAT, ZNHIT6, BOD1L1, DHX57, RSKR, SRSF12, ZNF708, CCDC90B, ODAD2, ZNF780A, ZBTB37, DNHD1, RAB3IP, FAM117B, POC5, ZNF415, SPATA7, RPGRIP1L, PROSER3, CIMIP6, NOXRED1, RND2, WDR19, GNB5, SUV39H2, GGPS1, ATR, ZNF404, C10orf88, CEP85L, ST7L, DCAF17, CEP70, C16orf46, FARS2, CCDC89, PHOSPHO2, CETN3, CFAP161, SAMD15, MVB12B, COG5, CCNA1, ACTR5, RUFY2, ZNF567, NEK4, ZNF397, SPIN3, LRRC28, DCAF4, DENND1A, TERF2, MSH2, ZNF610, CLXN, SERAC1, TDRD3, LRRC51, S100PBP, ZC3H6, PAPOLG, AFG1L, LRRC23, INTU, ATP9B, FTO, DRC2, ZNF606, USF3, CCDC81, ZNF44, INTS2, GIT2, PRPF40B, NSL1
